Paper: PMC11006467
Source: Rummagene, which extracts columns of genes from supplementary tables. Genes are given as human symbols even where the study used another organism, and not in the table's order.

Column: aging-16-205638-s002.xlsx-TargetScanHuman_8_0-Supplementary_Table_1_The_target_gene_list_of_miR-21a-5p_from_TargetScan
Genes (255): VCL TNS1 BCL2 MPRIP PAN3 IFFO2 MIA3 PCBP2 RELCH ZNF367 KLHL42 MSX1 FBXO28 BCL11B CDC25A SOX2 STAG2 MRPL45 YOD1 SCML2 ACVR2A SMAD7 MTAP MOSMO ADNP PSRC1 KPNA4 SPRY2 SKP2 SLMAP PHF14 MCAM ELF2 ARHGEF12 PPP3CA CADM1 RMND5A FMN1 FGF18 BTG2 YAP1 ACBD5 RNFT1 FASLG RASGRP1 CPEB3 MATN2 KLHL15 PCBP1 SEMA3A THBD NFIA IL6R RBMS3 HS3ST1 JPH1 SKI UBR2 NTF3 ARHGAP24 WWP1 PJA2 RSPO2 NFIB OSR1 ALX1 CHD7 SRSF3 CRLS1 MTHFD1 SEC63 MYCL LEMD3 HNRNPK CRYBG2 SNX29 GLIS2 RAB11A TIMP3 NPAS3 PDCD4 DNAJA2 GID4 RDX HRK CHIC1 MAP3K1 AP5M1 FRAT1 TRPM7 EIF4EBP2 ACVR1C MEGF9 HGF SOWAHC BNC2 PAG1 SMARCD1 MEF2C PTGR3 RALGPS2 TENT5A FTO GATA2 MBNL1 NAA50 FRS2 TNRC6B TRIM33 PELI1 ASF1A KCNA1 STRN MBLAC2 ROR1 DNAJC16 NIPBL PAIP2B TERF2 SGMS2 IL6ST MAPK1 BOLL POC1B PURA DUSP8 ZSWIM6 TAGAP HYCC2 FCHO2 TGFBI RASA2 RPS6KA3 BMPR2 SUZ12 ZNF704 HNRNPU GNG12 AGO2 PBRM1 HMGN2 PFKM EPHA4 ARMCX1 RNF111 RNF24 NOTCH2 PRP4K GLCCI1 CNOT6 MRPL49 KRIT1 GLYR1 AP1AR TRAPPC8 CCDC171 PITX2 TGFBR2 PIK3R1 GRAMD2B CREBRF NBEA C11orf87 DNAJB14 TBX2 CCL1 UBR3 PURB IL12A CREBL2 BRWD3 NFAT5 SRL KLF3 NECTIN3 FAM107B EHD1 CNTFR XKR6 STK40 RBPJ RFFL NKX6-1 PLEKHA1 MYT1L EGR3 THRB PDZD2 SLC30A10 BCL7A FBXO11 LCOR TNPO1 DCUN1D3 LRRC57 FOXP2 GATAD2B ZFP36L2 SPART POM121C JAG1 CD47 SOX7 KDM7A SOX5 CMC1 CXCL10 RASA1 TNKS FOXG1 CFL2 RECK CSRNP3 PCBD1 MSL1 RHOB HIPK3 AP3M1 ESYT2 CDK6 TMEM170A PPP1R3B KLF6 CASKIN1 BAHD1 WNT2B PSPC1 SPRY1 PLD1 AKIRIN1 PCSK6 CRIM1 PLAG1 TIAM1 FOXP1 MAPK10 CADM2 OLR1 CBX4 ADGRA3 KBTBD6 STAT3 ZKSCAN5 KBTBD7 UBE2D3 ADGRG2 MAP2K3 MINDY2 PURG RAB22A PPP1R3A NYAP2 ABCD2 UNKL SATB1
